Paper: PMC9578220
Gene lists read by software from the paper's tables and supplementary files (Rummagene). Names were converted to human gene symbols, whatever the organism studied; row order is not kept.

Column: 41065_2022_Article_253.nxml--Gene_symbol
Caption: We constructed a signature containing 9 CRRICRGs (BTNL9, CD40LG, CD47, HLA-DMB, HLA-DRB5, HLA-G, TNFRSF**1**)  Gene list and coefficientBNTL9CD40LGCD47HLA-DMBHLA-DRB5HLA-GTNFRSF14TNFRSF18TNFRSF4
Genes (8): HLA-DRB5, HLA-G, CD47, TNFRSF4, TNFRSF18, HLA-DMB, TNFRSF14, CD40LG

Column: 41065_2022_253_MOESM2_ESM.xlsx-supplement_table_2-ID
Caption: on previous studies, we found 870 CRs [37] (Supplement Table 1) and 79 ICRGs [**2**]  Additional file 2: Supplementtable 2. The list of 79 immunecheckpoint related genes
Genes (79): TNFSF14, KIR2DL1, CD80, PDCD1LG2, ICOSLG, CD274, TDO2, HLA-DQB1, HLA-F, KIR2DS2, TNFRSF14, VSIR, KIR2DL2, CD86, HLA-A, CD27, BTNL3, TNFRSF9, LGALS9, HLA-C, CD47, CEACAM1, BTN3A1, VTCN1, KIR2DS1, TNFSF9, CD40LG, BTN2A2, HLA-DOA, TNFRSF18, KIR2DL5B, HLA-DRB5, HLA-G, HLA-DMA, CTLA4, TIGIT, KIR2DL4, KIR2DL5A, CD160, HLA-DPB1, TNFSF18, HLA-E, KIR3DL1, HLA-DRA, HLA-B, CD40, KIR3DL2, HLA-DMB, KIR2DS4, CD209, KIR3DS1, CD28, CD96, HLA-DQA1, HLA-DPA1, HAVCR2, HLA-DRB4, BTLA, KIR2DS3, KIR2DL3, HLA-DRB3, PVR, IDO1, KIR2DS5, PDCD1, LAG3, KIR3DL3, ADORA2A, SIRPA, CD226, CD70, BTN2A1, HLA-DOB, ICOS, BTNL9, TNFRSF4, TNFSF4, CD276, HLA-DRB1

Column: 41065_2022_253_MOESM3_ESM.xlsx-supplement_table_3-CRs
Caption: analysis of the differentially expressed CRs with ICRGs, 68 CRRICRGs were screened (Supplement table **3**)  Additional file 3: Supplementtable 3. The list of 68 CRRICRGs
Genes (768): ORC2, MORF4L2, BAZ2B, IFIT3, PCNA, TRRAP, ERCC6, SUV39H2, MIER1, CRB2, MAX, YY1, REST, PRDM15, NPM1, JAK2, MTF2, UBN1, NOC2L, PHF6, HDAC11, EYA4, CIC, ACTR3, DZIP3, TSPYL6, SMARCE1, EHMT1, INO80D, EXOSC6, PHF8, EXOSC8, BRD4, L3MBTL2, TLE4, RPS6KA3, ARID2, PPM1G, EHMT2, HLTF, HMGB3, DAXX, PRKAB1, MSH6, CENPC, ERCC6L, MBD3, UBE2T, SRRM2, CECR2, PHF3, PADI4, TTF2, TADA2B, PBK, TSPYL5, ASXL1, SRSF1, ZRANB3, RARA, HDAC7, NAP1L2, HDAC2, TAF9B, TOX3, PPP4R3B, USP44, USP16, HDAC6, ACTL6A, ANP32B, HUWE1, SPEN, ATF2, FBL, CUL3, KAT2B, NAT10, RIT1, SP100, CDC6, AEBP2, BRD8, SRSF3, MDM4, EZH1, UHRF1, TAF5, NCOA6, SETD1B, CDK17, SAP30L, EXOSC2, EPC1, BAP1, BARD1, SMARCD1, GTF3C1, RAG1, DDB2, MYSM1, PHF14, CUL4B, HMGA1, MBD2, HMGN2, PRKAA1, SFMBT2, PHC1, CBX6, AICDA, PRDM11, ARRB1, SAP130, TOP2A, FBRSL1, BRWD1, SMARCB1, PRKCA, UBE2N, USP36, SUPT16H, DNMT1, TOX4, CHD9, DAPK3, AURKB, TSPYL1, MASTL, NCOA3, MEN1, MST1, GATAD2B, PAF1, KMT2A, KDM7A, EED, VRK1, SP140, KDM6B, PRMT9, TP53BP1, BRMS1, BRDT, DMAP1, ZNHIT1, NAA60, DBF4, BRD1, PHF12, MYBBP1A, PCGF5, ZMYM3, GATAD1, CHMP1B, SIRT6, HELLS, PPP4C, NBN, APOBEC3F, BRCA2, TAF2, UBR5, HIRA, BCOR, USP49, ZZZ3, TADA1, FOXP4, RAI1, BABAM1, NCOA4, FOXP3, AHCTF1, SGF29, CUL5, RUVBL1, CUL4A, MIS18BP1, SP110, KDM5B, ZFAT, TAF4, ENY2, RBBP5, GADD45G, CDK5, CDK7, SETD5, ORC1, UBE2E1, TEX10, BRWD3, CBX1, ATR, DOT1L, PRMT6, MCRS1, MSL1, CDK2, ING1, ERCC6L2, ARID4B, ZHX1, CHTOP, PPP2CA, TAF12, KDM5A, APOBEC3D, SMARCAD1, EXOSC5, CREBBP, SETD4, CHUK, SUZ12, ELP3, PYGO1, CHEK1, PRMT5, ARID3C, RAD54B, GLYR1, KDM6A, MYO1C, PAK2, BRD2, TAF10, RAD54L, MSL3, APOBEC3C, SMC1A, MAZ, ARID3A, BRMS1L, RUVBL2, MECP2, ELP6, LEO1, UBE2H, ELP2, PSIP1, HDGF, PRDM10, SMARCA4, SNAI2, PPARGC1A, ZMYND11, SCML1, BBX, USP17L2, FTO, KDM8, HDAC8, BRCA1, ING2, IDH2, SLF1, TAF5L, IGFBP7, MTA2, KANSL2, TCF4, ASH2L, RAD54L2, HMGN4, TLK1, TDRD12, ZHX3, NIPBL, TDRD5, BANF1, BTAF1, ACTR3B, CHD7, TDRD3, SMARCA5, CDK9, GTF2I, KEAP1, KDM1A, ZCWPW1, NEK9, ATM, PRC1, SFMBT1, NASP, KDM4B, CTBP2, YEATS2, USP11, RNF168, CHD2, TLK2, HJURP, PRDM14, MOV10, CBX7, KDM3A, RBX1, KANSL1, L3MBTL1, RBBP4, YWHAE, SMARCAL1, SETD6, KMT2B, ATXN7, HLCS, SETMAR, LAS1L, APEX1, MIER2, PCGF6, YWHAZ, PCGF1, MAP3K7, POLE3, FMR1, EXOSC9, UBR2, L3MBTL3, ALKBH1, SUPT3H, ACTR6, BMI1, PRMT2, PRR12, SUPT6H, ING4, SET, TTK, PHC3, KMT2E, TERF1, ZBTB38, USP21, CTCFL, GTF3C4, AURKC, WAC, NSL1, DNMT3A, CDK1, SMARCC2, CBX2, BRPF3, BAZ1B, ZMYM4, NPAS2, KDM2B, CDK3, SCML4, ZHX2, UBR7, SCML2, CIT, TRIM28, APOBEC1, HMGN5, SMYD5, KAT7, HDAC3, ING3, BANF2, NAP1L1, ASF1B, CUL1, PHF20L1, EYA3, NCOA2, HMG20B, RBBP7, TOP2B, UHRF2, HIF1AN, ARID4A, UBE2B, JARID2, WDR5, MGA, PHIP, DBF4B, NEK6, HINFP, KAT5, GFI1B, ELP4, SETBP1, ANP32A, UBE2A, KDM3B, HMGB2, SUDS3, SRCAP, TAF6L, DTX3L, DNTTIP2, UIMC1, TAF1L, KMT5B, L3MBTL4, EXOSC1, CDC73, EID2B, MBD5, CTR9, ERBB4, BUB1, TDRD1, ARID5B, BRD7, CUL2, TSPYL4, YWHAB, CHRAC1, ARID1A, NSD1, SMCHD1, HDAC4, ADNP, AKAP1, USP22, MGMT, PRKAG3, STK4, SUPT7L, NCOR2, MLLT1, CBX3, KDM4A, BAZ1A, ATN1, A1CF, MORF4L1, KDM5C, ASH1L, YEATS4, PHF1, TRIM27, SMARCC1, CDYL, MDC1, UBE2D3, HSPA1A, SMYD4, ZMYM2, RCOR1, ZFP57, EP400, CHMP1A, TBL1XR1, BRCC3, VPS72, BACC1, PKN1, EMSY, SMARCD3, HAT1, SPOP, HBP1, ING5, PADI1, RAG2, CHD1L, ACTR2, PDS5A, PES1, PCGF3, KANSL3, TERF2, PARP3, UBE2D1, EPC2, PIWIL4, DEK, WSB2, JADE3, PARP1, APOBEC2, TAF3, BCORL1, VEZF1, PRDM5, RLIM, ASXL2, SF3B1, ASF1A, RNF2, CBX5, VDR, SMARCA1, SMYD1, APOBEC3A, HCFC2, MECOM, RNF20, PRKAG2, KDM2A, TAF8, SUV39H1, GSE1, KAT6B, JADE1, APOBEC3G, ZBTB16, PARG, TFPT, USP12, AURKA, SFPQ, USP3, UCHL5, PARP4, CTCF, MBD1, TDRKH, BANP, MIER3, APOBEC3H, SND1, SATB1, BAG6, BRD9, APBB1, SMARCD2, RSF1, NFYC, CIRSR, JDP2, CHD8, AIRE, RB1, PHF13, HMGN3, EXOSC4, KDM4D, ATAD2, TOPBP1, RAD51, SIRT1, NAP1L5, TNP2, LBR, PRDM4, BPTF, BRPF1, DDX21, PPP4R2, KDM4C, SIRT2, ATAD2B, ZMYM6, TET3, SENP1, SAFB, SP1, SMYD3, CHD1, ZGPAT, USP7, TFF1, EXOSC7, SYNCRIP, HMGB1, RAC3, NCOA5, PRKCB, DIDO1, SETD2, HP1BP3, HMGA2, HNRNPA1, EP300, TXN2, EID2, DPY30, MTA3, ATF7IP, INO80, PRDM12, INO80C, PRMT7, ZNF217, FXR2, ATRX, PRKAA2, WDR82, SENP3, ZBTB24, DPF2, USP46, POGZ, GFI1, FBXL19, DNAJC2, PHF10, LMNA, PRPF31, ACTB, PDS5B, RPS6KA5, PHF21A, NCOR1, LMNB1, TET2, IDH1, ZNF592, SATB2, BOD1, KDM5D, TDRD7, PHC2, MRGBP, ALKBH3, CARM1, ARID5A, HDAC1, SS18L1, SS18L2, ASCL2, ARID3B, PHF21B, MLLT10, PRMT3, NCOA7, MSL2, DR1, UBTF, DNMT3L, DDB1, PRKDC, ZMYM5, PHF2, MTA1, HMG20A, ACTR5, RMI1, ZNF687, PRMT1, CDYL2, BAHD1, TADA3, UTY, RPS6KA4, DDX50, NAP1L3, HDAC9, PRDM9, RCOR3, TRDMT1, HDAC10, TFDP1, PWWP2B, FOXP1, SIRT5, PELP1, TAF6, IKZF1, CHD5, ZCWPW2, PPP4R3A, PATZ1, SSRP1, RTF1, ANP32E, TRIM24, RBP1, CHD6, BAZ2A, JMJD1C, FOXO1, OGT, TET1, ZMYM1, PRDM7, KMT2D, MBD6, CSNK2A1, DHX30, PBRM1, SETD3, TONSL, SF3B3, MBIP, XRCC1, TAF1, KMT5C, SKP1, CLOCK, NUCLEOLIN, CHD3, SETD7, ZNF711, HCFC1, MEAF6, ATXN7L3, DNMT3B, PRKAB2, CDY2A, RNF8, ZBTB33, JMJD8, SETDB1, NFRKB, BRD3, HIRIP3, ARID1B, KDM1B, TDG, CHD4, PHF20, PDP1, CLNS1A, HMGN1, JMJD6, UNK, ZNF532, USP15, MBTD1, EZH2, NFYB, FXR1, PAXIP1, BCL10, SMARCA2, RCC1, APOBEC3B, ZNF516, NCOA1, CHAF1A, GATAD2A, EXOSC3, RSAD1, TAF9, TYW5, RYBP, REV1, TAF7, PARP2, PRKAG1, KMT2C, PRDM2, PCGF2, JADE2, SIN3B, YAF2, MDM2, TRIM33, E2F6, SHPRH, STK31, BMAL1, MBD4, LMNB2, ACTR8, JMJD7, TLE2, KAT6A, RNF40, PRDM1, SIN3A, JMJD4, DNTT, RING1, PKM, SETDB2, KMT5A, EYA2

Column: 41065_2022_253_MOESM3_ESM.xlsx-supplement_table_3-ICRGs
Caption: analysis of the differentially expressed CRs with ICRGs, 68 CRRICRGs were screened (Supplement table **3**)  Additional file 3: Supplementtable 3. The list of 68 CRRICRGs
Genes (68): CD160, KIR3DL1, HLA-DPA1, HLA-F, HLA-DOB, HLA-DQB1, CEACAM1, ADORA2A, PDCD1, ICOSLG, TNFSF4, HLA-B, TNFSF14, CD226, CD80, CD47, IDO1, HLA-G, KIR3DL2, CD27, BTN3A1, CD40, KIR2DS4, HLA-DMB, CD86, CD96, CD276, HLA-DMA, VTCN1, TDO2, HLA-E, TIGIT, LGALS9, PDCD1LG2, HLA-DRB5, HLA-DRB1, TNFRSF9, SIRPA, TNFRSF4, HLA-DPB1, TNFRSF14, BTN2A1, KIR2DL1, KIR2DL3, CTLA4, KIR3DL3, LAG3, BTNL3, CD28, CD209, HLA-A, BTNL9, HLA-DRA, KIR2DL4, HLA-C, HLA-DOA, HLA-DQA1, ICOS, BTN2A2, CD274, TNFSF9, TNFSF18, PVR, BTLA, TNFRSF18, HAVCR2, CD40LG, CD70

Column: 41065_2022_253_MOESM1_ESM.xlsx-supplement_table_1-ID
Caption: Based on previous studies, we found 870 CRs [37] (Supplement Table **1**)  Additional file 1: Supplementtable 1. The list of 870 chromatinregulators
Genes (865): BRD7, MBD3, RPS6KA5, TAF8, SMARCAL1, BCL10, SETD2, HDGF, CIRSR, KMT2C, CBX2, FBL, BRD2, TRIM33, BRMS1L, ABRAXAS2, PATZ1, WDR82, PARP2, TDRD5, ZBTB38, MLLT10, ALKBH1, ZNHIT1, BABAM1, SF3B3, UBR7, RAD54B, SFMBT2, KAT6A, POGZ, CBX5, SUZ12, BRDT, ANP32E, NAP1L4, PADI3, PRDM7, IDH1, OGT, GTF2I, TLE1, SIRT4, TRIM28, BAZ2A, EXOSC4, RNF168, PRKCA, TAF1L, DEK, UBR2, FTO, USP15, BBX, ZCWPW2, FOXP4, MCRS1, PRC1, HDAC5, AICDA, ATF2, FXR2, MBD1, CDK3, PAXIP1, USP21, BANF1, CTCFL, EXOSC6, PSIP1, ORC1, ZNF687, KDM4E, GTF3C1, SMARCC2, KDM2B, EXOSC2, NAA60, PDS5B, NEK6, KDM7A, PPP4R3A, ARID2, DNMT1, REST, BTAF1, PHF13, CHMP1A, SRSF1, SP1, EID2B, KDM6B, YWHAB, HMG20A, NSD1, TTK, APOBEC3B, CUL4A, ZBTB24, LMNB2, JMJD1C, NPM1, PADI4, HMG20B, AIRE, ZMYND11, UBTF, SETD1B, NSD2, KDM1A, YEATS4, RSF1, PRDM10, RNF17, INO80C, HMGA1, MORF4L1, PHF19, TDRD9, TDRKH, BRCC3, RAI1, RAG1, SFMBT1, BMI1, SCML2, BCOR, ARID5A, TSPYL6, GSE1, VDR, CIT, SMARCB1, DMAP1, CHAF1A, RYBP, CSNK2A1, TET3, HMGB1, BRD1, PRMT2, MST1, MBTD1, IGFBP7, CDY2A, PRDM1, WSB2, TSPYL1, TSPYL4, DPF3, KMT5A, TOX, GTF3C4, TERF2, SMC1A, APBB1, TAF5L, SHPRH, SYNCRIP, USP22, GABRG1, TADA2A, UBR5, PCGF1, DNAJC2, ADNP, KDM5A, TOX3, ZMYM4, ZBTB33, KEAP1, ARID3B, DPF2, MAX, PRDM14, TBL1XR1, ACTR3B, DOT1L, MGMT, CREBBP, DAPK3, MAP3K7, ASXL3, CDYL2, NBN, KDM5B, SMCHD1, SAP18, PYGO1, PCGF5, ATXN7, CDK2, ANP32A, MIER2, MYBBP1A, TLE4, APEX1, SRRM2, ERCC6L2, TCF4, CHD5, E2F6, SATB1, HMGN3, PHF10, PHC2, SCML1, RARA, PARP1, TSSK6, CTBP1, INO80D, RIOX1, L3MBTL1, MSL3, ING4, CDK7, PYGO2, TOX2, ELP4, MAZ, SSRP1, RNF8, PRKAA1, MYO1C, DUSP1, ATN1, TLK2, CHD1, MOCS1, SGF29, ING1, NAP1L5, TXN2, PARP3, ZBTB16, KAT7, UBE2D3, BARD1, CHD1L, NSD3, TRDMT1, SCMH1, KANSL1, RNF40, HMGB2, TAF7, TONSL, MSL2, JARID2, SMYD1, TSPY1, EZH1, MBD5, DND1, GADD45A, ING2, USP11, RCC1, ACTR6, PHF21B, JADE3, CHEK1, CHUK, PRMT8, TAF3, PADI2, ERCC6, RUVBL2, PPP2CA, CBX7, AURKB, ZNF711, MYSM1, RSAD1, TOP2B, SUPT16H, BRD4, CHTOP, MEAF6, SETD7, ARID3C, FBRS, ZMYND8, PPP4C, DBF4B, NCOA1, DDB1, PHF20, TLK1, TAF1, ABRAXAS1, PHF6, PHF23, IKZF3, KDM8, ASXL1, IDH2, PES1, MEN1, CRB2, KDM4A, EHMT1, DNTTIP2, RLIM, BRD8, ASH1L, MECOM, PDP1, BAZ2B, TSPYL5, ELP2, PRKAB2, PHF8, MGA, SP140, ZZZ3, AHCTF1, RAD54L, PRMT3, TET2, ARRB1, ATM, DNAJC1, SP100, RCOR3, PRDM8, ASCL2, DDX50, NFYC, SATB2, PHF7, USP44, ATR, PRDM15, ZNF516, KDM4C, BRCA1, DTX3L, APOBEC3A, CARM1, TERF1, TRIM16, CTCF, MIS18BP1, UBE2B, TOPBP1, PRDM2, BPTF, PRDM16, NCOA3, WAC, SMARCC1, CHMP1B, TOX4, MSL1, KDM6A, RBBP4, NCOA6, TFPT, SKP1, TAF6L, CBX4, YEATS2, GADD45B, SS18L2, PHC3, USP16, KMT5C, CHRAC1, CUL4B, POLE3, RAC3, CDK1, PPP4R3B, HINFP, FOXO1, ING5, ASF1B, CUL2, NCOA5, CHD2, MTA1, ZBTB7C, L3MBTL3, PKM, EZH2, ARID4B, DNMT3L, SS18L1, SMARCD2, SMARCE1, PPP4R3C, ELP3, CDYL, BANP, MOV10, CECR2, TAF10, ACTL6B, USP17L2, SETD6, MDM4, ERCC6L, PHF20L1, EP300, EED, MTF2, PHF1, EID1, HBP1, TFF1, TET1, ASCL1, DDX21, BRD9, HJURP, GFI1, ZNF532, PCGF3, KAT2A, HDAC11, RNF20, BRCA2, HDAC9, IFIT3, DAXX, MLLT1, LRWD1, CIC, PRDM4, ANP32B, ARID1A, ZHX1, INO80B, KAT2B, UHRF1, APOBEC1, ASF1A, RAG2, HSPA1A, PRKAG1, UIMC1, CUL3, LMNB1, ZNF217, TRIM24, MIER3, PIWIL4, RBBP7, ZRANB3, UBE2A, AURKC, SMARCA4, YWHAZ, BRPF1, HP1BP3, HNF1A, PAF1, BANF2, TP53, JDP2, SAP30, UNK, GATAD2B, KMT5B, SRCAP, ZFAT, HELLS, PHIP, SMARCD1, ZGPAT, CXXC1, MASTL, KANSL2, EMSY, PHF2, VEZF1, SAP25, NOC2L, JAK2, TDRD12, HIF1AN, BCORL1, USP49, FBRSL1, KDM4B, KDM3A, TP53BP1, ATF7IP, TDRD7, TDRD3, TAF9, ZNF541, SLF1, JMJD8, PRKCB, TSPYL2, RTF1, PRKAB1, SETDB1, RBP1, CENPC, SPEN, HUWE1, TAF4, BACC1, APOBEC2, HDAC4, SFPQ, EXOSC9, HMGA2, CHD3, ATRX, EPC2, EHMT2, L3MBTL2, USP3, BOD1, CHD8, ELP5, TAF9B, CHAF1B, BAZ1B, EXOSC5, RUVBL1, RAD51, ASXL2, PCGF2, XRCC1, RBBP5, ZMYM3, MTA3, ZFP57, ATAD2, JADE1, CHD6, BABAM2, HAT1, EP400, YAF2, SMARCAD1, UHRF2, SIN3A, GLYR1, NASP, HCFC2, USP12, JMJD6, APOBEC3G, PRKDC, SF3B1, GATAD2A, AURKA, RING1, HDAC2, PWWP2B, AKAP1, CBX3, DPF1, PAGR1, PHF21A, CBX6, ASH2L, TFDP1, HNRNPA1, PBK, CDC6, SIRT3, ARID5B, MSH6, RPS6KA4, NEK9, SUV39H2, BAZ1A, SCML4, FXR1, BRD3, CHD9, SIRT2, JMJD4, SMARCA2, PDS5A, USP7, SENP1, FOXP1, ELP6, SIN3B, NCOA7, PHF3, ZHX3, SETD9, HLTF, CDK17, KANSL3, TRRAP, ENY2, REV1, SUPT6H, PRMT5, DHX30, UBE2N, PRKAG2, PRKCD, MORF4L2, PARP4, PRMT7, YY1, BRWD1, PPARGC1A, PRDM11, GATAD1, UBE2E1, PAK2, SETD4, PRKAA2, UTY, LEO1, ACTR8, RB1, CUL5, HDAC8, PRMT6, KDM1B, UBE2H, ORC2, NCOR2, LBR, KDM2A, HASPIN, HDAC6, BRPF3, GLYATL1, KDM4D, WDR5, NFRKB, LAS1L, RAD54L2, DBF4, STK31, KAT5, MLLT6, NPAS2, ARID4A, DPPA3, TRIM27, SND1, HMGN2, VRK1, TNP2, UCHL5, CDC73, SMYD5, ACTR3, NPM2, L3MBTL4, SMARCD3, EYA3, CLNS1A, MBIP, UBN1, MAPKAPK3, PCNA, RMI1, TTF2, SIRT6, INO80, RRP8, NCOA4, BRMS1, CTBP2, UBE2T, HR, RCOR2, ING3, KAT8, TYW5, CUL1, SP110, TAF6, NAP1L3, SMARCA1, NAP1L2, A1CF, ACTR2, ZMYM1, JPT1, TAF5, ARID1B, HMGB3, SETBP1, SRSF3, LMNA, JADE2, EPC1, ZBTB4, USP46, SAFB, FOXP2, RNF2, PRR14, SUPT7L, ACTB, ALKBH3, GFI1B, PHF12, TNP1, BRWD3, HMGN4, INO80E, HDAC7, PRMT9, APOBEC3D, MDC1, MPHOSPH8, MECP2, RPS6KA3, HMGN1, SMYD3, DDB2, CLOCK, MLLT3, WDR77, TADA3, MBD2, CDY1, PRDM13, DPY30, NCOA2, ERBB4, EXOSC1, MTA2, HDAC10, PRPF31, KDM5D, USP36, DR1, EXOSC8, HIRA, CDK9, HMGN5, AEBP2, CBX1, RIOX2, SAP130, EXOSC7, DNTT, ATXN7L3, SUPT3H, SETD5, SETD3, OGA, NSL1, SAP30L, HIRIP3, ZNF592, PRMT1, FOXA1, SETMAR, KDM5C, EID2, PPM1G, PADI1, TDRD1, ZMYM2, APOBEC3H, BAG6, SIRT7, PRKAG3, APOBEC3F, HCFC1, SMYD4, SETD1A, EYA1, PPP4R2, RIT1, CDK5, SIRT5, TDG, HDAC3, DNMT3B, BAHD1, PRDM9, CBX8, IKZF1, BUB1, SUV39H1, TLE2, DNMT3A, ARID3A, PRDM6, EYA4, SENP3, RBX1, SIRT1, HDAC1, NFYB, NAT10, FBXL19, NUCLEOLIN, ACTR5, EXOSC3, PBRM1, KDM3B, ATAD2B, TAF12, DZIP3, SUDS3, ZHX2, PARG, ACTL6A, ZMYM5, TADA1, KMT2A, ELP1, BAP1, KAT6B, SNAI2, PHC1, PKN1, ZCWPW1, PHF14, PRDM12, NCOR1, CHD4, SMARCA5, CTR9, MBD6, SMYD2, FOXP3, MRGBP, TEX10, MBD4, TAF2, BMAL1, MDM2, PRR12, FMR1, VPS72, EYA2, ZMYM6, STK4, SPOP, NAP1L1, YWHAE, GADD45G, TOP2A, TADA2B, CHD7, JMJD7, PELP1, HLCS, PRDM5, KMT2E, KMT2D, NIPBL, SET, KMT2B, RCOR1, UBE2D1, SETDB2, MIER1, PCGF6, APOBEC3C, DIDO1
